Paper: PMC6379402
Source: Rummagene, which extracts columns of genes from supplementary tables. Genes are given as human symbols even where the study used another organism, and not in the table's order.

Column: 41467_2019_8797_MOESM1_ESM.docx-2-Breast_cancer_BRCA_T_1085_PC_112
Caption: and GI networks. These new patterns of iCells emerged from data integration (Supplementary Fig. **1**)  Supplementary Information
Genes (17): CCNB1, RBM25, CD300LG, MAZ, KANK2, ADARB1, HTR4, TNXB, TMPRSS4, MRPL42, PLEKHN1, MRPL3, CNR1, ARHGAP23, CLDN4, HLA-DQA2, ANKZF1

Column: 41467_2019_8797_MOESM1_ESM.docx-5-Gene_name
Caption: and GI networks. These new patterns of iCells emerged from data integration (Supplementary Fig. **1**)  Supplementary Information
Genes (58): TNXB, ABCA2, CDH22, ALG13, ERICH6B, ESS2, HTR4, MMAA, XKR3, ADARB1, RNF222, UBE2H, MAZ, CNR1, GDF6, HPS6, ECT2L, PTK2, RBM25, KANK2, RIC8A, SARDH, H6PD, CACTIN, MRPL4, VCP, MAGEB16, ARHGAP23, TMPRSS4, MRPL3, KLC3, ANKZF1, MRPL50, CD300LG, ATP6V1H, ZNF777, PNMA6A, FEM1B, ARHGEF33, PELI3, CCNB1, ATRX, NAE1, RIF1, PLEKHN1, CAB39, MRPL42, EXOC5, ARID3A, TOPAZ1, RPL6, CLDN4, ACBD3, PSMC3, NTRK1, CD300LD, COPS5, ANAPC16

Column: 41467_2019_Article_8797.nxml--Gene_prostate_cancer
Caption: genes according to the similarity of their wiring across cancer iCells. Out of the top-**2**  Top 20 pan-cancer least rewired genesNUDT8HLA-DQA2ECT2LCUL5ENO1CCDC8CUL2VCPTARDBPNPM1SHMT2HNRNPUFUSSRRM2COPS5 (CSN5)DHX9GRB2ILF3OTUB1EEF1A1 (CCS-3)
Genes (5): NPIPA8, SIGLEC14, UBE2H, ANAPC16, HPS6
